Paper: PMC9104908
Source: Rummagene, which extracts columns of genes from supplementary tables. Genes are given as human symbols even where the study used another organism, and not in the table's order.

Column: cells-11-01489.nxml--Gene
Caption: used with forward and reverse primers from Sigma-Aldrich. Primer sequences can be found in **Table 1**  Oligonucleotides used for real-time PCRCDKN2ACDKN1ATP53CXCL2CCL818s
Genes (5): CDKN1A CXCL2 CCL8 TP53 CDKN2A
